Gene lists read by software from the paper's tables and supplementary files (Rummagene). Names were converted to human gene symbols, whatever the organism studied; row order is not kept.

Genes (9): CCL2 CETP ADAMTS9 HTRA1 C3 ABCA1 APOC1 B3GLCT APOE
Column: iovs-65-8-17_s001.pdf-1-Gene

Paper: PMC11244643
